Source: Rummagene, which extracts columns of genes from supplementary tables. Genes are given as human symbols even where the study used another organism, and not in the table's order.

Genes (10): ADAMTSL4 F2RL1 FCGR1A HECW2 IFITM3 OPLAH SECTM1 SERPINA1 SLC16A3 WARS1
Column: 41598_2025_21401_MOESM1_ESM.docx-0-Table_S1_Wilcoxon_rank-sum_test_results_for_Normal_and_Tumor_comparisons_in_TCGA; 41598_2025_21401_MOESM1_ESM.docx-2-Table_S3_Wilcoxon_rank-sum_test_results_for_Nromal_Adenoma_and_Cancer_comparisons_in_GEO

Paper: PMC12559207
